Paper: PMC4453857
Source: Rummagene, which extracts columns of genes from supplementary tables. Genes are given as human symbols even where the study used another organism, and not in the table's order.

Column: bjc2014430x4.xls-All_changes-gene
Caption: Click here for additional data file
Genes (67): ADAT2, DEFB135, SV2C, ADGRE1, HDAC9, PPP1R3A, CFAP221, UBE2E2, GLIS3, AGTR1, ZSCAN29, ASIC2, MMP16, CCDC178, MTMR7, CNTNAP2, FUCA2, LAMB3, EPHB2, MEOX2, TGFBR2, FRMD4B, NFATC1, FRMD6, CPNE4, ERMAP, RORA, NELL1, HHAT, AK5, ERBB4, SLC7A2, SUSD6, SPEG, TBC1D22A, PCP4, PFKFB3, PARVB, SNTG2, MSRA, SPATA1, MAP1A, SCUBE2, CLEC16A, CCDC33, COL21A1, PYCR3, CPNE5, SINHCAF, MROH9, MAML2, TUBGCP4, SLC22A23, KCNK2, EMC2, CTBS, ANXA13, XKR6, CPB1, TAFA1, DRG2, CRTAP, GALNTL6, SCFD2, SHANK2, LRRK1, SFMBT2
